Source: Rummagene, which extracts columns of genes from supplementary tables. Genes are given as human symbols even where the study used another organism, and not in the table's order.

Genes (358): AASDHPPT ABCF2 ACLY ACP1 ACTN1 ACTR2 ACTR3 AIMP1 ANXA11 ANXA4 ANXA5 AP2B1 AP3B1 APOL1 ARCN1 ARHGDIA ARHGEF16 ARPC2 ASNS ATIC ATRN ATXN10 ATXN2L AURKA BPNT1 BUB3 BZW1 CACYBP CAND1 CAPZA1 CAPZB CARS1 CBR1 CCAR2 CCT2 CCT5 CCT6A CD2AP CDC37 CDC5L CHERP CKAP2 CKAP5 CLTC CMPK1 CNDP2 CNN2 CNN3 CNOT1 COPA COPB1 COPG1 CPNE1 CPNE3 CPOX CSDE1 CSE1L CSRP1 CSTB CTNNA1 CTNNB1 CTNND1 CTTN DARS1 DDRGK1 DDX1 DDX18 DDX23 DDX42 DLST DNAJA1 DNAJB1 DNAJC7 DNAJC9 DNM1L DPYSL2 DYNC1H1 EEF1B2 EEF1D EFTUD2 EHD1 EHD4 EIF2A EIF2S1 EIF2S2 EIF3B EIF3D EIF3E EIF3F EIF3G EIF3I EIF3L EIF4B EIF4G1 EIF4G2 EIF4H EIF5 EPRS1 EPS8L2 ESYT1 ETF1 EZR FABP5 FARSA FARSB FASN FDPS FH FKBP4 FUBP1 FUBP3 FXR1 G3BP2 G6PD GART GCN1 GDI2 GEMIN5 GET3 GFPT1 GLRX3 GMPS GNE GNL1 GPI GRHPR GSR GSTO1 GYS1 HARS1 HDLBP HINT1 HK2 HNRNPA0 HNRNPD HNRNPF HNRNPH3 HNRNPR HNRNPUL1 HSD17B10 HSPA4 HSPBP1 HSPH1 IARS1 IDH1 IGBP1 IK ILF2 ILK IMPDH2 IPO4 IPO5 IQGAP1 ITIH2 KARS1 KHDRBS1 KIF11 KIF20A KIF23 KIF2C KIF5B KIFC1 KPNA3 LAP3 LGALS7 LIMA1 LMO7 LRRC40 LRRC47 LRRC59 LRRFIP1 LTA4H LUC7L2 LYPLAL1 MAP4 MAPRE1 MAT2A MATR3 ME2 METAP1 MISP MMS19 MTA2 MYH14 MYO1B MYO1C MYO6 NAA15 NAGK NAMPT NANS NAP1L1 NAP1L4 NARS1 NCAPH NHERF1 NONO NPEPPS NUDC NUDT21 NUMA1 NUP93 NXN OLA1 OTUB1 P4HB PACSIN2 PAFAH1B2 PAFAH1B3 PAPSS1 PAPSS2 PCBP1 PDCD6IP PDE12 PDLIM1 PDLIM5 PDXDC1 PEBP1 PELO PGD PHB2 PKP3 PLS3 POLR1C POP1 PPID PPP1CA PPP1CB PPP1R12A PPP2R1A PPP2R2A PRPF4 PRPF40A PRPF6 PRPF8 PSAT1 PSMA1 PSMC2 PSMD11 PSMD3 PSMD5 PSME1 PSME3 PSPC1 PTPN23 PUF60 RAD50 RANBP1 RANGAP1 RBBP4 RBBP7 RBM14 RBM39 RFC3 RFC4 RNPEP ROCK2 RPL14 RPL15 RPL23 RPL37A RPL5 RPL6 RPS11 RPS27 RPS5 RPS6KA1 RRBP1 RRM1 RRP8 RSL1D1 RTCB RUVBL1 S100A10 S100A8 SBSN SCEL SEPTIN11 SEPTIN9 SERBP1 SF1 SF3A1 SF3B1 SF3B2 SMC1A SMC3 SMCHD1 SND1 SNRNP200 SNRNP70 SNRPA1 SNRPD2 SNRPD3 SORD SPAG1 SPTBN1 SQSTM1 SRI SRRM1 SRSF1 SRSF6 STAT1 STRAP STUB1 SUGT1 SUPT6H SYNCRIP TAGLN2 TARDBP TAX1BP1 TBCB TELO2 TES TFCP2 THRAP3 TJP1 TJP2 TLN1 TNPO1 TNS4 TOMM34 TPI1 TPR TPT1 TRA2B TRIP13 TTLL12 TUBB3 TUBB6 TXNL1 TXNRD1 U2SURP UBA1 UBAP2L UBE2M UBP1 UGDH UHRF1 UPF1 USO1 USP14 USP39 USP5 USP7 VARS1 VASP VCP VPS29 VPS35 WARS1 WDR43 XPO1 XRN2 YARS1 YWHAH YWHAQ ZPR1 ZYX
Column: pone.0268857.s005.xlsx-Filtered_hits-Unnamed_1
Caption: increase upon BioLSF induction in DLD-1 derived cells, were removed. Of the remaining proteins (**S1 Table**)  Complete list of mitotic BioLSF-interacting proteins (non-stringent cut).(XLSX)  Click here for additional data file

Genes (243): AASDHPPT ACLY ACP1 ACTN1 ACTR2 ACTR3 AIMP1 ANXA5 AP2B1 AP3B1 ARCN1 ARHGDIA ARHGEF16 ARPC2 ASNS ATIC ATXN10 ATXN2L AURKA BUB3 BZW1 CACYBP CAND1 CAPZA1 CAPZB CARS1 CBR1 CCAR2 CCT6A CD2AP CHERP CKAP2 CKAP5 CLTC CMPK1 CNDP2 CNN2 COPA COPB1 CPNE1 CPNE3 CPOX CSE1L CSRP1 CSTB CTNNB1 DARS1 DDRGK1 DDX1 DDX18 DDX23 DDX42 DNAJA1 DNAJB1 DNAJC7 DNAJC9 DNM1L DPYSL2 DYNC1H1 EEF1B2 EFTUD2 EIF2A EIF3F EIF3G EIF3L EIF4B EIF4G1 EIF4G2 EIF4H EIF5 EPRS1 ESYT1 ETF1 EZR FARSA FASN FDPS FH FKBP4 FUBP1 FUBP3 FXR1 G3BP2 G6PD GART GCN1 GDI2 GEMIN5 GET3 GNL1 GPI GRHPR GSR GYS1 HDLBP HINT1 HK2 HNRNPD HNRNPH3 HNRNPR HSD17B10 HSPH1 IARS1 IDH1 IK ILF2 ILK IMPDH2 IPO4 IPO5 IQGAP1 KARS1 KHDRBS1 KIF20A KIF23 KIF2C KPNA3 LIMA1 LRRC40 LRRC47 LRRC59 LTA4H LUC7L2 LYPLAL1 MAPRE1 ME2 MTA2 MYO1B MYO1C MYO6 NAA15 NAMPT NANS NAP1L1 NCAPH NHERF1 NPEPPS NUDC NUDT21 NUP93 OLA1 OTUB1 P4HB PACSIN2 PAFAH1B2 PAPSS1 PCBP1 PDE12 PDLIM1 PDLIM5 PDXDC1 PEBP1 PELO PGD PHB2 PLS3 POLR1C POP1 PPID PPP1CA PPP1CB PPP1R12A PPP2R1A PPP2R2A PRPF4 PRPF6 PRPF8 PSAT1 PSMA1 PSMC2 PSMD3 PSME1 PSME3 PTPN23 PUF60 RAD50 RANBP1 RANGAP1 RBBP4 RFC3 RNPEP RPL14 RPL15 RPL23 RPL5 RPS5 RPS6KA1 RRBP1 RRM1 RRP8 RSL1D1 RTCB RUVBL1 S100A10 SCEL SEPTIN11 SF1 SF3B1 SF3B2 SMC1A SMCHD1 SNRNP200 SNRPA1 SNRPD2 SNRPD3 SORD SQSTM1 SRRM1 SRSF1 STAT1 STRAP STUB1 SUPT6H TAGLN2 TAX1BP1 TBCB TELO2 TES THRAP3 TJP1 TPI1 TPR TPT1 TUBB3 TUBB6 TXNL1 TXNRD1 U2SURP UBA1 UBE2M UBP1 UGDH USP14 USP39 USP5 VASP VCP VPS29 WARS1 WDR43 YWHAH YWHAQ ZYX
Column: pone.0268857.s005.xlsx-FQI1_decreases-Unnamed_1

Genes (266): ABCF2 ACP1 ACTR2 AIMP1 ANXA11 ANXA4 ANXA5 AP2B1 AP3B1 ARCN1 ARHGDIA ARHGEF16 ARPC2 ASNS ATXN10 ATXN2L AURKA BPNT1 BZW1 CACYBP CARS1 CBR1 CCT2 CCT5 CDC37 CDC5L CHERP CKAP2 CKAP5 CMPK1 CNDP2 CNN3 CNOT1 COPG1 CPNE3 CPOX CSDE1 CSE1L CSTB CTNNA1 CTNNB1 CTNND1 CTTN DARS1 DDRGK1 DDX1 DDX18 DDX23 DDX42 DNAJA1 DNAJC9 DNM1L DYNC1H1 EEF1D EFTUD2 EHD1 EHD4 EIF2A EIF2S1 EIF2S2 EIF3B EIF3D EIF3E EIF3F EIF3G EIF3I EIF4B EPS8L2 ESYT1 EZR FABP5 FARSA FARSB FDPS FH FXR1 GART GCN1 GDI2 GEMIN5 GFPT1 GLRX3 GMPS GNE GRHPR GSR HARS1 HDLBP HK2 HNRNPA0 HNRNPD HNRNPF HNRNPR HNRNPUL1 HSD17B10 HSPA4 HSPBP1 HSPH1 IGBP1 IK ILK IMPDH2 IPO5 IQGAP1 KHDRBS1 KIF11 KIF20A KIF23 KIF2C KIF5B KIFC1 LAP3 LIMA1 LMO7 LRRC40 LRRC59 LRRFIP1 LTA4H LYPLAL1 MAP4 MAT2A MATR3 ME2 METAP1 MISP MMS19 MTA2 MYH14 MYO1B MYO6 NAA15 NAGK NANS NAP1L4 NARS1 NCAPH NHERF1 NONO NUMA1 NUP93 NXN P4HB PAFAH1B2 PAFAH1B3 PAPSS1 PAPSS2 PCBP1 PDCD6IP PDE12 PDXDC1 PEBP1 PELO PGD PHB2 PKP3 PLS3 POLR1C POP1 PPID PPP1CA PPP1R12A PPP2R2A PRPF4 PRPF40A PRPF6 PRPF8 PSAT1 PSMA1 PSMC2 PSMD11 PSMD3 PSMD5 PSME1 PSME3 PSPC1 PTPN23 PUF60 RAD50 RANBP1 RANGAP1 RBBP7 RBM14 RBM39 RFC3 ROCK2 RPL14 RPL23 RPL5 RPL6 RPS11 RPS27 RPS5 RPS6KA1 RRBP1 RRP8 RSL1D1 RTCB RUVBL1 SCEL SEPTIN11 SEPTIN9 SERBP1 SF1 SF3A1 SF3B2 SMC1A SMC3 SMCHD1 SND1 SNRNP70 SNRPA1 SNRPD2 SPAG1 SPTBN1 SQSTM1 SRI SRRM1 SRSF1 SRSF6 STRAP STUB1 SUGT1 SUPT6H SYNCRIP TAGLN2 TARDBP TAX1BP1 TBCB TELO2 TFCP2 THRAP3 TJP2 TNPO1 TNS4 TOMM34 TPI1 TPR TPT1 TRA2B TRIP13 TTLL12 TUBB6 TXNL1 TXNRD1 U2SURP UBA1 UBAP2L UGDH UHRF1 UPF1 USO1 USP14 USP39 USP7 VARS1 VASP VPS29 VPS35 WARS1 WDR43 XPO1 XRN2 YARS1 YWHAQ ZPR1 ZYX
Column: pone.0268857.s005.xlsx-FQI1_increases-Unnamed_1

Paper: PMC9200292
